Paper: PMC7323071
Source: Rummagene, which extracts columns of genes from supplementary tables. Genes are given as human symbols even where the study used another organism, and not in the table's order.

Column: ACEL-19-e13168-s002.xlsx-Table_2-Supplementary_Table_2_Genes_that_significant_negatively_co-express_with_ACE2_PCC_-0_3_in_at_least_5_tissues
Caption: Tab S1‐S3  Click here for additional data file
Genes (53): ZNF627, ZNF563, ZNF662, ZNF555, ZNF256, ZNF624, ANAPC7, TNXB, ZNF713, ZNF285, GNG8, ZNF667, ZNF74, EIF2B4, ATF6B, ZNF544, ZNF709, ZNF273, ZNF517, TYK2, WNT5B, GNB5, PAK1, ZNF519, ZNF766, APOBEC3G, DVL2, ZNF135, ZNF98, ZNF793, ZNF549, THBS3, ZNF763, COL9A3, POU2F2, COL1A1, ZNF543, MAPK10, APOBEC3F, PARD6G, RANBP3, SRSF7, MAP3K14, ZNF85, ZNF607, ZNF222, ZNF610, PRKCZ, ANAPC2, ZNF529, ZNF433, CREB3, ZNF736
